Paper: PMC10104874
Gene lists read by software from the paper's tables and supplementary files (Rummagene). Names were converted to human gene symbols, whatever the organism studied; row order is not kept.

Column: 41401_2022_Article_1021.nxml--Abbreviation
Caption: has shown to be a key process in the modulating actions of lenvatinib on NRP**1**  Significantly correlated genes from autophagy with NRP1 in human HCC samplesBCL2L1MTMR3RRAGBCFLARAKT3BCL2SH3GLB1MAPK3GABARAPL2ATG16L1MAP2K1RRAGATRAF6WDR41ATG3IGBP1MAP1LC3BMAPK1PPP2CBRAB7ASMCR8RAB1ARRASPIK3C3TANKUVRAGTSC1DAPK1EIF2AK3RRAGCMAP1LC3B2BECN1DAPK3EIF2S1PIK3R4PDPK1PPP2CATBK1HMGB1ATG4BATG4CATG7PRKACBATG9ARRAS2ITPR1RHEBNRASSTX17ATG2BKRASMAP3K7PRKCDULK2AKT1ATG5GABARAPGABARAPL1ZFYVE1
Genes (59): AKT1, AKT3, ATG16L1, ATG2B, ATG3, ATG4B, ATG4C, ATG5, ATG7, ATG9A, BCL2, BCL2L1, BECN1, CFLAR, DAPK1, DAPK3, EIF2AK3, EIF2S1, GABARAP, GABARAPL1, GABARAPL2, HMGB1, IGBP1, ITPR1, KRAS, MAP1LC3B, MAP1LC3B2, MAP2K1, MAP3K7, MAPK1, MAPK3, MTMR3, NRAS, PDPK1, PIK3C3, PIK3R4, PPP2CA, PPP2CB, PRKACB, PRKCD, RAB1A, RAB7A, RHEB, RRAGA, RRAGB, RRAGC, RRAS, RRAS2, SH3GLB1, SMCR8, STX17, TANK, TBK1, TRAF6, TSC1, ULK2, UVRAG, WDR41, ZFYVE1
